Paper: PMC5980643
Gene lists read by software from the paper's tables and supplementary files (Rummagene). Names were converted to human gene symbols, whatever the organism studied; row order is not kept.

Column: nihms970036.nxml--Name
Caption: of total RNA was used in RT-PCR and qPCR experiments using specific primers (see **Table 3**)  List of primers usedELM02D0CK2CDH17CLAU8END2JAG2FMNL1SHHEZH1EZH2PCGF5CXCR4CXCR2CXCL12TRPC6LAMA1D0CK8EPHA1FGF16NKX2-6CDK5
Genes (16): PCGF5 CDH17 LAMA1 FMNL1 NKX2-6 EZH2 CXCL12 CDK5 TRPC6 EPHA1 CXCR2 EZH1 CXCR4 JAG2 SHH FGF16

Column: NIHMS970036-supplement-2.xlsx-Sheet1-Primer_Name; NIHMS970036-supplement-2.xlsx-Sheet2-Primer_Name
Caption: and Claudins among others (Powell et al., 2013; Rabadan et al., 2013) (see also **Supp. Table I**)
Genes (19): DOCK8 NKX2-6 SHH FGF16 CXCR4 DOCK2 CXCR2 TRPC6 EZH2 FMNL1 ELMO2 PCGF5 LAMA1 EZH1 JAG2 CDH17 EPHA1 CXCL12 CDK5
